Paper: PMC12177066 (part 2 of 7)
Gene lists read by software from the paper's tables and supplementary files (Rummagene). Names were converted to human gene symbols, whatever the organism studied; row order is not kept.

Column: 41698_2025_963_MOESM2_ESM.xlsx-Data_09_WTA_DE-Unnamed_3
Genes (2298): TIMP1, DDX24, CCND1, HDAC8, RPL22, TMSB15A, DHX15, TMEM134, DDX54, SLC9A1, RPL31, ANLN, COL1A1, MCFD2, MTDH, PDGFRB, ZNF169, CRIP2, PCMTD1, NMT1, CHCHD10, P2RX3, AMD1, EIF3G, RPL4, SV2B, SLC25A39, AP3B1, FAM114A1, CTHRC1, RAB27A, NAT8, ANTXR1, ATAD3B, CCN2, RTCA, UBR2, GOLGA8K, SLCO1A2, ISG15, HLA-B, RABGGTB, CD82, CHMP1B, KANK1, GYPE, CCNK, ZNF573, AGRN, FRYL, IRAK1, HOXB13, ABHD17C, CIBAR1, ZNF431, RALB, MDH2, SCAMP1, KDM1A, UBAP2, CTSB, ABCF1, FLNC, ZNF563, CDC42, IRAK2, PSMA7, CAMTA1, H1-0, FPR2, STIP1, ZKSCAN7, VEGFB, LYVE1, OR6Q1, SMARCA5, OR10A4, GPN1, P2RY4, LPAR3, IFNGR2, GSK3B, NSG2, AUP1, CBX3, RASA4, MAGT1, EIF2S3B, OR8J1, BUB3, ANHX, HDLBP, ADAMTSL3, ZMIZ2, DDX18, GPR87, ARX, VEZF1, C1QTNF7, PCNX4, SELENOW, SSH1, MORC2, RARG, CORO1A, WAC, CTPS1, ENTPD6, PTTG1IP, RPL36AL, EIF5, PSMD2, PPP6R1, MASP1, WDFY4, RAD23A, VCAN, PLOD2, FKBP4, PPP1CC, HNRNPK, POLR2H, MRPL13, OAZ3, ROBO2, PUF60, CACNA1A, UBE2L5, VCAM1, SNRPA, EMD, HNRNPDL, RPL6, DCTD, CRYBA1, RGS11, H2AC17, TRPM3, MRPS18C, TAX1BP3, FOXC2, ATAD1, PPFIBP2, WAS, FKBP3, DNASE1L3, SLC43A3, UBALD2, IL36B, COX6B1, OR52B6, RBM38, ITGB4, HLA-DOB, MEX3C, CCNL2, ARFGEF1, SFR1, MTCH1, DR1, TPM3, H2AB1, CCND2, GARS1, KDM4C, SCRN1, AFDN, STAT3, PCNA, SCAND1, ACSL3, DCBLD1, PSMD8, ACTR1B, CRIP1, CEMIP, MOGAT1, MRPS15, PPFIBP1, PLOD1, CYRIB, MCM5, C2orf78, INHBA, CDC37, RASSF5, LAMA4, JUNB, SMPX, PRSS23, DYNLRB2, DENND3, TMED9, BSX, SNRPB, CCDC85B, RPS3A, NONO, IL1R1, TRIP6, SLC16A4, CT47A7, VPS37B, H2BK1, GPR68, RDH12, EMP3, FIBP, RIC1, SNX5, TFDP1, DDX39B, AREL1, SDF4, CEACAM5, COTL1, ISLR, IGFBP4, SH3BP1, PLEKHM2, TMPO, SLTM, H1-4, SLC38A10, ASAP1, TGFB1, EPHA8, ZNG1F, TMEM239, AGTR2, MSANTD3, EXOSC2, SLC2A9, SEC23A, ABCG5, SERTAD3, HMGN1, LPCAT2, PA2G4, SPARC, SGPL1, SNAI2, ATP5MC3, COX5B, ANKRD13D, DNAJC8, ZC3H3, PRKACA, TMEM50B, GABARAP, TNPO1, LY6K, CFDP1, H1-2, CCDC47, CERK, CYP4F22, ITGB5, LMF2, PDLIM3, DGCR2, ANKRD44, LRRN4CL, IRF4, SLC25A5, RAB24, PFKL, FZD6, NHLH1, ZFR, SI, SMARCA2, F8A1, HSPA2, CC2D2A, TBC1D3B, MCHR2, PRR5L, MARCKSL1, CNBP, SLC38A5, SERINC2, COL10A1, NCK2, ARPC1A, ELF4, UNG, CSNK2A3, OR4F5, PDLIM7, ARHGAP9, NLRP3, VPS13B, ATP1A1, RIMS1, PGM1, HSD3B7, REST, YWHAG, AXL, TIMP2, CENPU, ANGPTL2, TNS1, P3H1, WDR77, RNPS1, ITPR2, INPP4B, LAMB3, WFDC12, RPL7A, LSM14B, GSTO1, PLCB3, CCNI, DCSTAMP, VAT1L, C9orf152, TFCP2L1, COX6C, CTDSPL, RCN3, RSL24D1, DBN1, PSENEN, BANF1, CIMAP1A, LASP1, ENDOD1, ZNF132, KRT10, RPS5, POLR3E, RER1, F9, TAF1D, YWHAE, ARMS2, MME, STK32B, EFEMP2, DUOX1, TNN, RASAL1, IL16, KIAA0930, RPL34, ZMIZ1, COPS5, MANF, ITGB1, JPH2, RPL9, CXCL8, TUBA1C, UPK1B, TPK1, VWC2, TRIOBP, ATP5PO, HCFC1R1, TPRX1, YWHAH, MROH9, MLC1, PLK3, NUCB1, PFKP, CMPK1, LHFPL1, WDR1, HSPD1, CAPRIN1, TMBIM6, GALNT3, RASGRP2, RPP25, MAD2L1, SLC25A28, VIRMA, RAB31, LY75-CD302, NOP56, MAPKAPK2, EMC6, UBN2, UFD1, CBX1, ERCC3, TMEM160, LOXL2, VPS39, UBE2D3, HAUS4, RPL18A, TMEM230, SLC2A14, ANKLE2, JOSD1, HMGB2, RPN1, MYEF2, UBE2S, SBF1, OR51E1, SPRED1, CPNE3, KDM2A, EBNA1BP2, PLCH2, LDHD, RTN4, EEF1D, OR7G3, SLBP, CD151, RSRC2, MTHFD2, C12orf75, CAV2, AKIRIN1, SEC31A, MXRA5, BACE2, STK24, KRT8, MXRA8, ERF, RFNG, LSM6, ANAPC7, SNX29, DUSP3, MED15, MARCOL, AJUBA, HSF1, SCP2, DECR1, GNA14, UBE2NL, PKP2, LEPROT, RBM14-RBM4, HNRNPL, CAPNS1, S1PR4, VCF1, ARPC3, MAD2L2, TMTC1, UBR5, RABAC1, AURKB, METAP1, NETO2, FBXO15, COL4A3, DARS1, SYT9, TANC2, ATP5PB, EIF3M, FFAR1, DYNLT2B, SAMD4B, PPP1R15B, PRKCSH, CAMK2D, BCAR1, BCAP31, TMED2, ECM2, PROX2, GRIA4, ZDHHC8, RPL35A, CLSTN1, TMEM256, RBFOX2, EHD2, ATL3, ABI1, PLAAT2, LACTBL1, CD19, FAM222B, ETS1, NUP35, RPL38, SNRPG, DAD1, PYDC5, COQ9, XRN2, SLC47A2, PRRC2A, ATP2C1, RGS9BP, OTUB1, RPL27A, MTFR1, CCDC8, LRP11, TMEM248, RARA, H3-3B, DHX16, IFNL1, OR51F2, ADRM1, KCNK2, HMGB3, SRSF10, TENT4A, PTTG1, CYP7B1, NACC1, SSMEM1, EIF4E1B, GK2, CD101, KBTBD6, SDCBP, RAMP1, PLA2G3, EGFL8, SSC5D, RPL15, TFAP2D, CTNNAL1, SDHB, HAS2, SNRPF, PSMF1, PDP2, MRPS28, AZIN1, AP2B1, SHISA5, PRDX5, RNASEH2C, SPINT2, ESRP1, OPA1, TRIM55, MSH6, IGFBP7, KRT18, SKOR2, PSMD4, ARL6IP4, MSI1, COX8A, EMC10, NBEAL1, POP4, SOSTDC1, ZNF835, TCIRG1, ITGB8, ACTA2, PP2D1, CTXND1, HSP90AA1, MRPL12, H2AC11, RPL19, MRGPRX2, SIPA1L3, SYPL1, ZNF483, CA6, FJX1, SUV39H1, TMEM233, ADH5, BCL2A1, OR52K2, CBY2, GADD45A, SHMT2, OLFML2B, KRT27, SH3BGRL3, MGAT1, ENAH, IGSF22, ACVR1, CTNND1, TCEAL8, PDE3A, PDE7A, COL6A2, TAGLN, WDR43, GRAMD4, DAPK3, TWSG1, IPO9, CDK1, NIPSNAP2, BIRC5, PSME1, HDAC9, PSMB7, IST1, HSPBP1, GSN, RB1CC1, P3R3URF-PIK3R3, TARS1, KLHL5, PRR15, PFN2, SRRM1, H2BC17, FKBP1A, PMFBP1, ATXN10, APP, MRPL52, NUP62, RPUSD2, SEM1, SAE1, RBMS1, HPS1, AK4, COL8A1, GPS1, GDPD3, BMPR2, DHRS7C, PPFIA2, RTF2, HOXD1, SACK1A, PKM, SERPINE3, UBA6, GRK2, ATF4, GPR37, KRTAP5-8, NMU, ERO1A, CTNNB1, MOB1A, RPS9, SPHK1, MGST3, ZNF276, NUMA1, CLIC1, OR56A4, PIM3, OR52J3, PYCR1, LRRC41, TMSB10, IRF8, TIPARP, FILIP1L, CDH3, SLC33A2, IL5RA, CALM3, OR52H1, ABHD15, OCIAD2, ZNF493, MUC4, SLC16A10, ARV1, ATP5ME, CHURC1-FNTB, ARMC1, PICALM, CCT6A, IFI16, BSPRY, PLXNB2, TBL1XR1, ZC3H11D, MRPL49, ARL2, FTH1, PTK2, H4C3, VASH2, EFNB2, PFDN5, HMGA1, N4BP1, GSK3A, SPCS3, SPINDOC, APOC1, DESI1, RALY, NSD2, MKI67, APOBEC3C, HACD2, YBEY, THOC6, PSMB1, RAN, RPS14, C5orf52, SOAT1, NOLC1, ADAMTS18, TIGD3, EMC2, PRDX1, FGF16, PPM1A, PPP1R13L, COL5A1, ANXA8, MARK3, DCAF12, GPBP1L1, TMCC1, ARHGAP45, EXT1, BNIP2, ZC2HC1B, DPEP1, CCT8, OR6C68, TMEM165, GIT1, SAMD5, TACSTD2, PPP1R9B, MCM3, KDELR1, PSMD14, DUSP6, SUMO2, INSM1, TPX2, ACOT9, FRMD6, TRIM28, RAB2A, IFFO2, COLGALT1, CALCB, HOXB7, RBFOX1, CERCAM, TRIM47, EEF1G, POLE4, IQCH, GINM1, CCN1, ARHGAP29, RGPD2, DPF2, CXCL3, ITGA5, AURKA, OAT, RGS4, HLA-F, GABRP, KHDRBS1, CYTH1, CORO1B, FBN1, DCTN3, SULF1, NPRL2, MAP7D1, RPP25L, DDR1, USP10, ZDHHC16, PRKAB2, VASP, ARPC1B, OR5W2, NDC1, PSMA1, CLTA, CCDC80, ZFPL1, PDIA3, ASPH, PSMB3, NOC2L, MOG, SKIL, COX16, UBAP1, IGLL5, ESYT3, HLA-A, ARSD, PSMD7, ETS2, FST, TLN1, MFN2, BMP1, GLUD1, GRK1, FAM25C, HNRNPA0, RAP1GDS1, DES, PTMS, POF1B, PSORS1C1, ESPNL, HYAL4, TM7SF3, BPTF, SRC, TIMM50, RPL8, ITPR3, PMP22, JAG2, PDXK, CELF1, CACUL1, SETD3, RPS6KA4, ZNF707, LUZP1, TRMT112, FARP1, REM1, PEMT, BCL2L13, CDK18, PRKDC, TOP2A, POSTN, PAEP, LZTS2, POLR2A, PHC2, SPMIP1, BCR, ACTN4, ITPA, NUDT21, NUTF2, RAPGEFL1, YME1L1, ATP6V1E1, FBXO34, ARL4C, EIF3D, CEBPG, RPS8, NRIP1, COL6A1, UQCRB, POLR2K, BMP8A, OR51F1, ESYT1, DYNC1I2, PPP2R2A, PFDN4, CTSH, DDOST, SMS, PLEKHH3, HPSE, TESPA1, PTPA, FASN, ZNRD2, CD46, SF3B3, FAM91A1, TKT, RPGRIP1, HNRNPA2B1, TXNDC17, THBS1, CHST2, RPS2, OBP2B, DOCK3, NCOA7, JPT1, MARK2, XPR1, PAK1, OR10A2, ATP5MC2, KPNA2, RCC1, PCED1B, CLNS1A, RPL28, COL6A3, DVL1, PPP1CA, DYNAP, TIGIT, MRNIP, CIT, SARS1, MON2, NAA20, KPNB1, NPC2, TK1, ELAC2, HIGD2B, TMX1, ALKBH5, KLRF2, GALNT1, TPM2, YTHDF3, LPCAT1, RSPH4A, VTI1B, AK2, CFP, RAP1GAP, PLEC, ENO1, AHSA1, SH3KBP1, AP2M1, DUXA, NT5C, EWSR1, ZMAT1, PDIA4, VAT1, XPNPEP1, CD59, RPS11, PSMC4, PROM2, NPM3, RTN3, ATP6V0A4, TYMP, SSR3, ADNP2, LSM2, VAPA, OVCH1, MMP11, IFI27L2, CBX7, GLS, RPL13, SLC1A5, ID1, YWHAB, NDUFB3, ARHGAP18, MAGEC1, IRF6, CTSZ, PBOV1, MLXIP, SPP1, ARHGAP1, TAF2, ADAMTS2, RBBP7, CENPX, TLE5, MEX3D, YIF1A, SOD1, SLC52A2, WDR45B, PDP1, DMAC1, KPNA6, SLC66A2, FAP, SMARCB1, MET, KIAA2013, API5, TARM1, PABPC4L, TRABD, RGS10, TGFBR3, SEPTIN9, DLGAP4, COL5A2, H2BC26, ETDC, TIMM23, PALLD, PFN1, TAGLN2, PHACTR4, IFNW1, TFEB, TMEM219, IFI6, HCN3, CCT5, WDR93, RPL23, NLRP11, LYPLA1, CALD1, CLIP3, PANK4, NXF1, MARK1, SELENOH, NEDD8-MDP1, FUT7, SP100, NENF, RAD21, CNNM3, CD1E, MALSU1, SF1, TSKU, CCS, RPL7, PDHA1, MYL12A, MROH1, ADSL, HIC1, ICA1L, PDHX, IFNB1, ATP5PF, LCN15, CUL1, SHISA9, STAMBP, RBM14, CAV1, HAT1, UHRF2, CTDSP1, OR2T34, ZNF726, ENOPH1, SPINK7, SERBP1, PTPRU, ANXA7, HNRNPC, MXRA7, ERCC1, PSMC2, MRFAP1, ZNF253, TMED10, CFL1, SPRR4, EFTUD2, GRK4, DYDC2, CIC, GATA1, PLEKHA5, ATP5MJ, SYNGR2, RBBP8, FAM20C, ANKRD10, CCDC88C, MED25, CCDC69, NRN1, A2M, ZFAND3, CALML5, PPP1R2C, FAU, TRA2B, IVNS1ABP, OR52E8, MT2A, CYP2C19, APOM, MRPL21, ASB12, HDAC7, BAD, CERS6, SHARPIN, KLC2, APOC2, YKT6, XYLT2, MGP, PRKCH, C10orf71, PABPC4, TMPRSS15, SZRD1, GNA13, OR8G5, MEIOC, C11orf96, CTTN, DEFB127, SEC14L2, IGF2BP2, COL8A2, SKP2, IDS, GTF2A1, LSR, MEAF6, SUN2, FXYD3, PHB1, HEYL, FZD7, TACC2, DSG2, SEC61A1, HPR, RHEB, PARK7, TRIO, NCF4, RNF139, CSNK2B, PAK5, MAN1A2, MFRP, GTF3C1, URAD, NADK, FKBP10, SDC2, MYOD1, IRF2BP2, ATG5, ELOC, RPS21, SOX9, KCNA6, PACS1, ESRRA, KCNB1, HS6ST3, NUDC, USP31, EGLN2, ADA, ENY2, SIVA1, HNRNPF, GNA11, LDHB, VN1R1, ANKRD36, RPS10, VPS25, FZD2, ERGIC1, OPN1MW3, RPS6KA1, RIPOR1, NLN, MELK, ECE1, FAR1, MOV10, TSPAN14, DNTT, SEPTIN11, EMB, LPL, CRABP1, TRAF4, GGTA1, ATP1B1, EFR3A, MT1X, ARHGAP23, SLC39A13, NR2F6, KCNQ2, MAGEB18, PLEKHF2, UTRN, FNDC3B, PDLIM1, GANAB, SLC10A3, HMGB1, SPACA9, THBS2, DDB1, JUN, ETFRF1, LHX8, MUC6, PGAM4, KLC1, SHISAL1, ANKRD24, SLC25A6, ID2, ERI3, MRPL15, FEM1B, NCBP2L, CCDC81, VGLL4, RNF19A, AFAP1, LMNA, VDAC1, DPYSL4, GRB2, MAPK1IP1L, NFE2L1, C1orf167, TOGARAM2, MLF2, SDC4, CTAG1A, PLXND1, ZNF853, PLSCR4, SNX25, PSMD3, DYRK2, DYRK1A, GPAA1, FKBP6, TIFAB, OPTN, HNRNPR, CCDC152, UBE2V2, ZCCHC17, DYNLL2, JPT2, PPME1, LIMK2, CD63, GALNT14, NID2, MARCHF7, ITGAV, STK32A, H2AZ1, CYB561, H2BC10, INPP5D, MYOF, PGAM2, TRIR, PSMA5, ADGRG1, BCAT1, SRP14, TSNAX, RPS23, MAP3K5, CUTA, ANKRD40CL, RPS24, APH1A, DDAH2, PAFAH1B2, AKR1A1, TFE3, TMOD1, IL20RB, CD99, AIP, BAIAP2L1, ANGPTL6, ADAMTS7, HDAC1, TSPO, RPL30, RBM6, RPL10A, TPI1, GBP7, MARCHF6, HNRNPUL1, C11orf42, STXBP5, TRMT9B, BGN, GALNT9, SYNPO, MTSS1, NR4A3, MZT1, VOPP1, LUM, MCRIP1, MEIS3, LHFPL4, CAPZB, FSCN1, DPYSL3, B2M, CYP4B1, LRRC66, PRDM16, RBX1, NDUFS8, MRPL48, RPS15A, TGFB1I1, SEMA3A, SLC7A5, NOP53, HSFX3, SNCAIP, FAAP20, CRYGB, PRDM6, YBX1, VMA22, PYGL, PAPSS2, PTPN14, SCNN1A, PLAAT1, GLT1D1, ADAM19, MARCKS, KANK2, ZFAND5, MYL9, ANO6, NUP98, MYOG, APOBEC3B, ALLC, SLC1A6, ARGLU1, PPP1R1B, SNAPC1, CIAPIN1, ITGA1, PPP4R1, MORF4L2, GNB1, MAT2A, AEBP1, CD68, CCDC200, LAMA5, CD27, GTPBP1, VSIG4, CNTNAP3, H2BC11, ITCH, GLOD5, PLXNA3, SIGMAR1, RND3, CALM2, TBC1D10C, C8orf82, PPDPF, OOSP4B, TREM1, CAPN2, DOCK5, GFUS, TMEM68, PPP2R1A, KCMF1, ASPN, APELA, PPIAL4A, CDK2AP1, TEX47, YEATS2, ERH, ACE2, PCBP2, STK25, IDH3B, RIC3, MMP14, ZFYVE27, CIITA, ATP6V1H, FIBIN, CREB3L1, PDZD9, LOX, SCAF1, DDX21, TRA2A, MYF6, TSEN34, PRPS1, FPGS, HNRNPA3, PACSIN1, RPS25, PLEK2, MRPS17, SRSF4, HIPK4, SLC25A11, SIDT1, MFAP2, ARF3, MAN2A1, IL12RB1, MAD1L1, UGGT1, LRATD2, NRAS, SORL1, RTKN, MNAT1, BPNT2, MDH1, LMCD1, CTRB2, MALL, STON2, CARD10, GPR85, DSG1, RPL11, RTRAF, VAV2, HP1BP3, U2AF1, ERGIC3, DNAJC9, TXLNA, TM4SF1, CCL3L3, MAGEB16, SSRP1, PDE3B, AKNA, RPL24, RPS6KA3, ATP2A3, MAP3K11, G3BP1, E2F4, C19orf33, ACKR1, LGALS3BP, PAPOLA, SYNGR4, TSPAN5, TINAGL1, FCRL6, RHOD, VN1R2, NDUFA3, HNRNPD, PRPF3, RAB35, PRKAR1A, IL17A, MYOT, HSP90AB1, WASF2, VWA7, LAT, CTRL, MRPL20, CACNG4, CHST15, MRPL14, NME1-NME2, MYO1C, FLT3LG, TEAD2, NAT9, FHL3, TMPRSS11A, PLA2G4F, CD81, RPS7, CTBP1, ACADVL, CUL4B, ITGA2, FEV, DLG5, TXLNG, EYA2, AGTPBP1, MUS81, RPS19, MEA1, SUDS3, CORO1C, CDC73, GLG1, XPO1, ITGA9, VTA1, OLR1, TOMM40, CIMIP6, EXOC5, ICAM3, ADAMTS12, PLA2G4E, ACTN1, EIF3E, YIF1B, BARX1, LIMD2, UBQLN1, IER2, VDAC2, ANXA11, MACROH2A2, HNRNPUL2, NBPF9, KLF18, ALDH5A1, AADACL2, SYK, MEP1A, OR4A16, NDUFS6, INF2, TGFBI, TNFRSF10B, LSM8, COX6A1, SLC39A4, ZEB1, DMAC2, BCAR3, SRSF11, PCDH7, HTR3B, PLPPR4, RHOC, ADSS2, B3GALT1, SRM, FAM120A, EIF4A2, EVX2, ZNF691, TOMM7, SREBF2, LPAR6, CNN3, SHANK2, SNRPD3, YY1, PHF13, PABPC1, CCT3, PSMB4, TRIM44, PPP6R3, RCBTB1, HNRNPH3, TBC1D16, EIF4A3, PML, SLC22A9, SRSF6, YARS1, PSMD11, EFCAB13, RPS6, HBB, NSMAF, PACSIN2, SNX21, ERBB4, VPS29, TCEA1, CD47, PSMG2, RPL5, VANGL1, PPP4C, CDC42BPB, LRRC8A, PSMA3, KRT1, OR51E2, H2AC6, ALDOA, ULK3, RBM47, FLT4, KARS1, CCNG1, CNN1, PRNP, RUVBL2, SEC61G, SPECC1, UBE2D2, ACTBL2, TAF15, RPL18, FHL2, GATA4, DST, RSKR, ZNF706, AMIGO2, RIPK2, IFITM3, NAP1L1, EPHB2, NFKB2, ZC3H12B, FLNA, EZR, C1orf122, FKBPL, SHOC1, STIM1, LUC7L3, EIF4B, RNF121, RBM25, PRICKLE2, DPP3, ZNF207, AFMID, AGFG1, RNF213, ADAM9, CDC42EP3, SEPTIN7, PPA1, SLC25A3, RPS29, SRI, COL12A1, CYSLTR1, TM9SF3, CLEC4G, ARF1, KLK2, SLC6A11, NRDC, GP1BA, TMEM65, TPM1, NCKAP1, IL4R, NHP2, EIF3K, CAPSL, SINHCAF, RSPO4, ZFHX2, RPL36A, MYO7A, VIM, NDUFB8, PIP4P2, FAM228B, AMBRA1, DKK3, DRAP1, SCARB2, TOR1A, CTBP2, RPL26, MAB21L1, SGK1, TUBB1, SPINK2, COL22A1, MPEG1, MT1E, YIPF2, PNN, ARMC12, BLTP2, VCL, GDI1, RGS14, SNX17, AGTRAP, TNFRSF21, CA9, PTGDR2, BNIPL, PLEKHG3, ARPC5, SNRPC, KRT19, UBTFL1, FBRSL1, ILK, LDB1, SLC3A2, SNX6, HSPB7, DYNC1H1, CLEC4E, EIF2AK4, ZMAT3, NRXN1, ITGA6, GRINA, COL3A1, ASRGL1, CCL20, PTOV1, A3GALT2, DCAF5, C1orf141, U2SURP, SMC6, TRAPPC3, LCN10, ERRFI1, PUM1, PAICS, VAX2, LRRC55, RPS20, HMGN2, STIMATE-MUSTN1, VAMP3, INTS3, IRF2, WSB1, MS4A3, XRCC6, NFYC, EIF4A1, NME4, SUCLA2, CLTC, SRP68, MYO19, NUCLEOLIN, STRN3, TGS1, RRAS, MYO10, DEFA6, GNB2, MCM4, EFNB1, HTR2C, GOSR1, ARHGDIA, KRTAP25-1, EIF4G1, RCC2, SERPINB11, STMND1, EIF3I, SND1, ANP32B, TBXA2R, PYGB, NR1D1, SLC27A6, G0S2, KCNA3, XG, SRSF2, MRPL11, NUDCD1, MEAK7, TUBB, CYC1, REEP4, DNM1L, RANGAP1, CTRB1, AKT2, HTRA3, SSX2IP, FRMPD4, COL18A1, UBE2C, IL18R1, C11orf65, EIF5AL1, TNFRSF6B, EDNRA, ICMT, PTPN13, TENM2, PPP1R14C, MYC, MICAL2, LRCH2, ALG8, STX16, PRPSAP1, H4C15, ZYX, CHST11, SLC2A4RG, BBX, ZFYVE21, RARRES2, FBXW7, NME1, MARCHF5, GPI, DLX6, SNRPD2, EIF1AD, EME2, PDE4C, CKS1B, NREP, FOXJ3, WDR11, MAP3K2, NUCKS1, FGA, FGFR3, CFAP251, ZNF532, PABPN1, SDHA, SCAPER, ZPBP2, CHCHD1, MRPS5, GSDMD, MFNG, STC1, SMIM30, PEX2, PES1, NAPRT, RPTN, FASLG, DNAH3, KTN1, PRMT1, NANOG, MTHFD1, ANKRD40, HADHA, PDIA6, SCD5, TEX51, AMZ2, LSM12, OST4, ZFY, ADORA2B, MYL6, RBBP4, BPI, ASAP2, CCDC177, PSMA6, TRAM1, OR5H15, IGFBP2, POLA2, FUS, SCARA5, PDPN, EIF3H, SLC16A3, DDX17, SAMD3, BAX, FSTL1, C3orf52, NOP58, NEDD8, RPL27, AGO2, STAT1, CLIP4, ACTR3, HTATIP2, PILRB, GDA, HSPA5, CD44, COX7A2L, MSN, ESM1, PHF20L1, GPX1, CDC42EP4, ADAM12, VSTM2L, PAFAH1B3, ANXA5, PLSCR1, GBX2, EIF4EBP1, TMEM47, PPID, DNAH6, SMAP1, PLXNA1, NDUFB9, LGALS1, PDLIM5, CSE1L, CAMK2N1, TESC, SFRP2, SH3PXD2B, PPTC7, FSTL3, SH3TC1, IGFLR1, OR1L6, MYBL2, CALHM1, EPB41L2, TMEM59L, B3GAT3, PTPRK, NDUFB6, GARIN2, RPS4X, PRMT2, PSMA2, PPP2R5D, CDH11, TIMP3, GTSF1L, SRSF12, PRR13, LY6E, ADGRE1, MYO1B, BLCAP, MYH9, CYB5D1, MMP7, NBL1, RPS16, LSM14A, C5orf58, KRT20, NRBP2, RAP2B, MFAP5, DEK, RELA, SRSF9, KRT15, SF3B2, FN1, PDS5A, CHLSN, CAMKK2, MRPL42, NDUFV1, MICAL3, C1QTNF6, ITGB6, NAA10, CDK2AP2, SPARCL1, PTHLH, EXT2, HSP90B1, EIF3L, GABRR1, STAG2, CYSLTR2, NDRG1, GNL2, RAB1B, P4HB, IGSF3, PAGR1, FRY, PSMB11, SCYL1, TPRG1, AHCY, PLA2G4D, ARFGAP1, DACT1, AURKAIP1, TGIF1, TFAM, NFIB, DDR2, FAM171A2, ZNF524, SPSB1, OR14C36, PXN, SPINK5, BNC2, GNG5, THY1, CPSF1, VCP, NPM1, NHSL3, ALDH1B1, ATP2A2, GATD3, PSMB2, GATA6, MYO9B, ERFL, DDX60, LAMTOR1, CCL21, VPS28, TMEM14C, DAB2, USP14, FUNDC2, PTDSS1, SNAP91, OAZ1, CRTAP, LCN9, RPS3, LAPTM4B, PSMC5, SRPX, MAX, KLF17, CTRC, TNFRSF1A, MRPL37, KIF2C, KIAA1755, PGK1, LRRC59, SLC39A12, MYL12B, SELE, TNFSF10, ACAA1, RRS1, MTF2, PRDX3, ARL6IP1, LRP1, ADH4, CYB5R3, MAF1, UBE2Z, PRDX4, DERL1, CEP170, EGFR, DNAJA1, COL2A1, TSPEAR, UBE2W, H1-5, MTA1, SKI, CNPPD1, MED30, ZNF557, EIF4E2, ANAPC11, GALNT10, ZDHHC12, FXYD5, UQCRHL, CHRNE, GNAS, OR1A1, PTPN1, SPATA31E1, ZFP36L2, GALNT2, RANBP1, TMEM108, GRHPR, JARID2, NEIL1, TRIM49D1, ITGA3, HS6ST1, SYN1, EMILIN1, LACTB2, SNW1, SLC9A9, ZNF737, PAIP1, SAMD14, SP2, STMN1, DMWD, KLF7, WDR74, YWHAZ, PPP3R1, BOD1, WNT7A, CDC20, EDDM13, SNTB1, XIRP2, INTS8, CNPY3, TATDN1, RCOR3, FLII, BRMS1, SERPINH1, IL36RN, AFAP1L2, QPRT, SSBP4, POLD4, AKT1, HES4, LGALS3, FADS3, OR10G4, CAPN1, HSPE1, STOML2, FBL, DNAJB7, MATR3, LENG8, COL11A1, GREM1, SACK1H, DDX47, RUNX1, IFIT1, ONECUT1, GRM7, ACSM3, HPRT1, GGA2, PARVA, ARMC9, UBA2, SPATS1, ASH1L, EIF1AX, UPK2, PEBP1, SUMO3, FUBP1, SUMO1, DCBLD2, ARL6IP5, TPTEP2-CSNK1E, PCBP1, SYN2, FCMR, PDCD5, GDAP1, SLC35B2, CSPG4, SNF8, LTB4R, PRELID1, CAST, BHLHA15, LAMB2, RPS27A, EPB41L1, CANT1, RAB12, FGF17, TPSB2, PTPRF, TAOK2, CCNA2, NUP54, MT1HL1, JOSD2, SCFD1, SPATS2L, ZNF329, CFAP206, PPP1R8, HSD17B12, DDRGK1, XKR5, TOP1MT, AP2S1, CASP12, EPN1, LIMS1, NAA15, TAOK1, LRATD1, CCL24, MRPS21, EIF2S1, CELSR1, HSPA9, SH3RF1, ALYREF, COLEC12, SFPQ, FAM81A, DIP2B, SIRPG, ATOSA, GPC1, UBE2V1, TNS4, NDUFA5, SLC5A8, PDAP1, HNRNPA1, OR2W1, PDE6A, OR5AP2, MT1M, CXXC1, SAMD11, TRAPPC1, HNRNPU, OTOR, NBN, DRC2, PPP2R2D, TIAL1, H3-3A, EBAG9, MIF, UBE2E1, ATXN2L, PGRMC2, ADCK5, CEP55, RCN1, SEPTIN2, TMEM179B, CEBPD, FGF3, ZNF469, SF3A2, GASK1B, TMEM14B, RACK1, CIMIP7, RDH11, RNF38, AP3S1, ATP2B4, CAPS, EXOSC10, OR2A2, ITGA11, PTPN11, CBX4, B4GALT1, SORD, PSME2, CD109, NET1, P3H3, SRPX2, TMSB4X, RPL37, OLFM1, HDGF, KLF9, MICOS10, SH3BP4, MASP2
